Paper: PMC12471193
Source: Rummagene, which extracts columns of genes from supplementary tables. Genes are given as human symbols even where the study used another organism, and not in the table's order.

Column: insects-16-00890.nxml-Table_1-Unnamed_0
Genes (7): ATP5PF C2 C3 C4A F2 F3 F5
